Paper: PMC10630885
Gene lists read by software from the paper's tables and supplementary files (Rummagene). Names were converted to human gene symbols, whatever the organism studied; row order is not kept.

Column: EMMM-15-e17761-s013.xlsx-SCC13-preyGene
Caption: the presence or absence of MG‐132. All hits are listed in Dataset EV1 and **EV2**  Dataset EV2  Click here for additional data file
Genes (1037): RALY, HSPA8, TAGLN2, HNRNPL, SBSN, RBM25, KRT16, GLS, CCT5, RAF1, NCKAP1, ABCF2, SREK1IP1, FAAP20, MX1, TAF9B, EBNA1BP2, IFI16, QRICH1, XRN2, SARS1, RPL36A, RPLP0, AFDN, ZCCHC17, PSMC1, DCD, LUC7L2, COPG1, CYFIP1, LRRC59, KRT2, ANXA1, LRRC8D, COL17A1, FLII, NUP205, SCRIB, ZBTB33, RPL23A, ECM1, ATAD3A, RPS15A, MYO18A, ARF3, SRPRB, TPT1, TAF6, RPL4, POLD2, LAMA3, SUMO3, ARCN1, TJP2, TOP1, EARS2, WASHC4, SMTN, H2BC11, GTF2I, RNPEP, PARP4, PSMC2, CANX, RPL12, RPS21, WASHC5, SSR4, CTNND1, ATP6V1H, LRPAP1, CHD6, USP14, DDX3X, RPS14, PRPF38B, EP400, ELAC2, CTSD, YTHDF3, RPS27A, RPA1, FAF1, SUMO1, PCCA, PELO, COPB1, ALDOA, DHX29, MTOR, SRP68, DRG1, YTHDF2, SLC1A5, ATL3, DNAJA1, PRDX1, POLD3, TUBB4B, BOP1, HSPB1, WAPL, TNPO2, PTDSS1, ABCF1, GPHN, ACTN1, DDX39B, HNRNPUL2, CCNT1, KNOP1, SERPINH1, EIF4G1, HMGA2, PPIG, RAN, S100A9, HMGA1, LRPPRC, EIF2S3, ERBIN, EEF1A1, DDX19A, IQGAP1, MRPS11, THOC2, OSBPL10, TRIP12, MTHFD1, PDCD6IP, GNAS, DYNC1I2, SRRM1, SLC16A3, MATR3, NUCLEOLIN, IPO9, XRN1, SPRR1B, STAT2, SMARCA4, SRSF2, H1-0, NAA15, BPTF, PIAS1, TRIM28, MAGEA4, H1-2, KLHL18, SRSF3, RPL10, FAM91A1, DDX24, RPS26, HNRNPUL1, LORICRIN, COTL1, ST13, HLCS, H1-3, ACTB, ARHGEF2, KIF4A, GPI, MPHOSPH8, SREK1, GTF3C5, NOP58, CC2D1A, FLG, KRT73, PPAN, SUPT16H, GFPT1, ANKRD17, CNP, SPTAN1, PRKDC, IFIT2, FLNB, PDS5A, HYOU1, SF3B6, LLPH, MTREX, CREB3L2, PDHB, MCM7, CCAR2, SDF4, KHDRBS1, BAIAP2L1, TKT, AHR, EPC1, MAFF, NFRKB, SMCHD1, ARGLU1, NCAPG, EIF2A, RNH1, PPP1R18, PGAM5, ADNP, USP5, CAD, CBX4, MGST3, DDIT4, RPL30, PARP1, FKBP4, POF1B, VPS51, HDAC1, BCOR, SF3B3, ACIN1, RPL37, TARDBP, COPB2, S100A8, HNRNPH1, DVL2, IDH3B, SMC2, RPS9, RPL36AL, USO1, IFI44, KRT78, RAB34, SEH1L, KLC1, TGFBI, OAS3, SNW1, HEATR3, RSL1D1, ANXA7, RPS3, ATP2A2, ECPAS, CFL1, SFPQ, NSUN2, MKI67, NPM1, TLN1, FARSB, GLUL, AP3B1, TAP2, KRT86, RPS4X, TAF4, CBLN3, SEC31A, DNM1L, DHX30, POLR1F, HNRNPU, AHCY, ACOT9, MALT1, S100A10, ZC3H13, UBA1, PABPC1, MCCC1, H1-10, IRF7, SEC13, RACGAP1, USP42, ZNF687, H1-4, CHD4, CRNN, FOXK1, DDX46, GCN1, ACACA, KIF21B, RPS2, CAPN2, KIF2C, AP2B1, DKC1, OAT, KIF11, NOMO3, GRAMD2B, UHRF1, SUMO2, LAMC2, U2AF2, DIS3, CSDE1, ZNF185, RRS1, PCBP1, ESYT2, KRT18, GNL3, PABPC4, ARF4, TASOR2, KRT13, NUMA1, RBMX, ACTC1, HCFC1, ELF1, RAD18, RPL13A, RBBP6, TAPBP, LIN54, U2SURP, BCAR3, MAGED2, ACSL3, EIF3A, SND1, RFC3, CLASP2, CS, RPS3A, VARS1, PSMC3, ELOVL5, RPL8, EXOSC3, IRF2, MYO1B, EEF2, ACADVL, SEPTIN7, MYH14, EEF1G, ARG1, NOB1, HSP90AB1, PPP1CA, TBC1D15, GSPT1, NAT10, EZR, AHSA1, FAF2, TSEN34, CCT8, RBM15, GSDME, ANXA5, ZBED1, ACTN4, HRNR, HSD17B12, RPL6, ELP1, RPL24, CTTN, RACK1, WRNIP1, RBMXL1, EPPK1, RRP12, PPP2R1A, CCZ1B, CFAP20, CPNE3, LCOR, SUGP2, EIF3H, ORC1, TMEM219, CNOT12, LRRC40, TRAP1, HNRNPA2B1, S100A16, MYH10, SHMT2, GART, DYNC1H1, IVL, EIF3E, ITGA2, PGK1, POLR2B, CLASP1, NOLC1, DARS1, NIBAN2, TMEM63A, RTKN, SERPINB12, MCM6, ARAP1, NKRF, FLNA, NSD1, TUBB, TELO2, TGM3, ARL6IP4, CDC73, EFTUD2, KPNB1, TNPO3, SLC25A5, UGGT1, TUBB3, TP53, FERMT1, DDX5, NFE2L3, PSMB7, RANBP1, ATF6B, AURKB, KARS1, RSBN1, SUMF2, VDAC1, PAICS, RNPS1, RPL23, MSH6, KRT6B, SPART, TPX2, NR3C1, SHROOM3, SLC25A46, KIF20B, CKAP4, UQCRC2, RP9, ELAVL1, ZMYM2, SMS, EIF3B, GSDMD, KRT9, SRGAP3, IFIT1, LIMA1, CPNE1, CDCP1, AEBP1, GEMIN5, FXR1, NCEH1, CYRIB, YWHAQ, RASA1, MACROH2A2, NAP1L1, RBM28, GSTP1, GARS1, PSMA1, DSG2, HNRNPA1, RBBP4, KRT17, SAFB, KRT10, YWHAG, MACROH2A1, HECTD1, UPF2, CCT7, DDX21, ESYT1, HSPH1, HP1BP3, ASPH, HNRNPA0, S100A6, TRIM29, VAT1, KPLCE, ETFB, LRRC42, TRA2A, DBT, XPO1, CCT3, UBA6, SRP54, PCCB, CDK6, RPL3, SERPINB5, RPL29, IMPDH2, ATP2B1, NT5E, RPL35A, IGF2BP3, TRIM25, CGAS, SRSF1, RUVBL1, PTPN23, KRT23, EPB41L2, PSMD5, CDSN, DIAPH1, MCM4, WDHD1, EPCAM, KPRP, MAPK1, HEATR1, HNRNPR, ARHGEF1, RPL5, SRP19, KRT5, AKAP17A, SMARCA5, VPS13D, DVL3, RPS20, PPIA, HADHA, MLH1, EGFR, PATL1, PALLD, CALML5, TECR, PARP14, ZC3HAV1, HDLBP, RPN1, GLRX3, RAB5C, PSME2, NARS1, RABGAP1, HNRNPK, PDIA4, EPC2, CLIC1, NONO, BPNT1, HDAC2, SERPINB2, COASY, TGM1, ASCC3, XPO5, EIF4G2, ATXN2L, UTP23, RAB7A, CCT2, NUP214, CDK13, GPRC5A, INO80B, MTA2, MED1, IPO5, ABCF3, GMPS, USP9Y, RPS23, SPRR3, MYOF, PFKP, PLB1, SAMD9, RARS1, ING3, IPO7, ARF6, DBNL, STK3, CALR, FASN, YWHAB, DNAJA2, RPL28, CAPN1, CSE1L, NUP93, AP2A1, NOL11, ATAD3B, FAU, KRT8, CPSF7, SPAG1, H1-5, KRT6A, SACK1B, HCFC2, KDM2A, TIMM50, XRCC5, PSMG1, RPRD2, SLC7A5, EIF4A1, AP1G1, PKM, AHCTF1, EIF2S1, KRT14, PSMD1, TFRC, IMMT, SRRM2, IDH1, RPS28, KIF2A, BRD8, FHOD1, PSMD2, RPL17, SAR1A, CLTC, PAFAH1B2, ARL1, RPL19, SNRNP200, RPL22, QARS1, SBDS, IPO4, RAC2, TBL1XR1, EPRS1, PKP2, FLG2, MARS1, CDC20, PDLIM5, RTCB, PDIA3, RAPH1, SSRP1, SLC25A3, UPP1, LMNA, PLS3, RAB21, XRCC6, GPATCH8, DDX39A, PRPF40A, DHX15, TEAD1, RPS11, TFAP2A, PPL, WDR1, ALOXE3, DECR1, P4HB, PRRC2C, TRIM47, COL1A2, RHOG, LARS1, HBD, SPA17, RBM39, PSMF1, EIF3D, SUGT1, PRDX5, AP1B1, ATP5F1A, DIAPH3, PLK2, KPNA2, GAPDH, ATP1A1, CDC37, STAT3, ATXN10, LRRC47, ITGB4, TCP1, H1-1, MYH9, TRMT1, TNS4, GANAB, FEN1, CYB5R1, RPL7A, SIN3A, SON, TTLL12, EMSY, SYNE2, TOMM40, PRDX2, TMEM33, IRF9, HADHB, LARP7, OBI1, PDE12, CYB5R3, HMGN1, ACACB, EVPL, INTS1, SFN, PKP3, HNRNPM, ZNF225, CSNK2A1, OGA, HACD3, RPS5, RBM27, CDKN2AIP, SEC24C, NUDC, YWHAE, DDX6, PSMC6, PFN1, EIF4A3, EEF1B2, FABP5, KRT80, PTGES3, ZNF609, EIF2AK2, SLTM, DDOST, EIF3CL, DNAJC10, WDR11, CORO1C, PTPN14, MYL6, RAB10, PDHA1, HNRNPF, RPS6KA4, RPS12, UNC45A, OSBPL8, ALDH18A1, EPS8L2, EIF5A, DNAJC7, MYBBP1A, MGA, RCC1, EXOC4, PHB1, MCCC2, RPS27, RPL13, A2M, TPI1, EIF5, TUBA1C, AHNAK, VPS53, KANSL1, TRIM16, TCOF1, ILF2, CALU, CTNNA1, STT3A, CD2BP2, KNL1, VCPIP1, SEPTIN2, MVP, SDCBP, PRP4K, DTL, GSDMA, PUF60, SEC23B, ZNF79, PRSS1, NMD3, IFIT3, PPIB, GBF1, NHP2, MX2, LAMB1, PSMB5, MISP, RPL15, NUP133, IARS1, CHD8, DSP, VDAC2, PSMD11, RRM2, GTF3C1, AP1G2, ARFGEF1, KPNA3, PXN, MCM3AP, TAF9, KPNA6, TAF3, TRIR, LMAN1, CKAP5, SARS2, CAND1, RANBP2, SRRT, IDH3A, ADAR, CBX3, NPM3, KRT15, SEPTIN9, C1orf35, DSC1, EEF1A2, WT1, HNRNPA3, ISG15, BZW1, RPL18A, MYO6, SRSF4, SRSF6, PHF21A, PPP3CB, HMGN2, CRYBG3, VDAC3, LUC7L3, EDC4, RRBP1, CIC, HBS1L, MACF1, ETFA, ANXA2, UPF1, PRPF8, GTF3C3, RHPN2, LOC102724594, SERBP1, SART3, EIF3L, RPL27A, DHX9, EEF1D, HSPA1A, ARHGEF28, KRT3, VCL, PCBP2, RIGI, TIPRL, TRA2B, YWHAZ, LDHA, NCAPH, TUBA4A, HSPA9, PACS1, PGAM1, RPL11, VTN, NCLN, CCN1, HACD2, OXSR1, NOP10, MYO1C, KANSL3, KMT2A, HSP90B1, RIPK1, KRT19, FN1, ENO1, USP10, HSPA5, VCP, PLEC, SERPINC1, TXN, RFC2, MED19, KIFC1, DDX17, EIF5B, DNAJB6, TTF1, FUBP3, IRF6, SCYL2, SRSF10, SRSF7, PITPNB, CACYBP, TMEM131, HLA-A, SACK1A, NCOR2, CTPS1, PKMYT1, PPP1R13L, OGDH, BNC1, HSP90AA1, HSD17B10, RUVBL2, SUCLA2, GPATCH4, CCT4, STAT1, HNRNPC, SUCLG1, FERMT2, FBXO7, SRP72, NUP155, KIF5B, COL1A1, KRT1, EHMT2, TBCB, PRKCSH, PTBP1, RCN2, RAB13, FBL, GRHL2, ITGA6, DSG1, SPTY2D1, NCAPD2, BAZ1B, RPS25, RPS6KA1, ZNF512B, ILK, MAFG, ALDOC, PIK3C2A, TCEA1, ZC3H14, L1CAM, ACLY, HLA-E, KRT77, PHLDB2, LGALS3BP, LRIF1, MAFK, ITPRID2, PNN, GNB1, IER5, KRT4, GAK, TNPO1, RPS16, PABPN1, SYNCRIP, HIVEP1, MCM5, THBS1, JUP, ABCE1, PSMD6, PLAA, RPSA, TNC, FSCN1, BAG6, CAP1, LAMB3, PFKM, TUFM, RPL18, RIF1, OTUB1, SSB, PDIA6, ATG3, LGALS1, GIGYF2, KDM5A, PTK2, EMG1, RPN2, AAR2, NCOR1, CAMSAP2, S100A11, PKP1, ERCC3, DDX1, CCT6A, DTX3L, CNOT1, COPA, RPS8, YEATS2, MCM2, RPS6, HMGN4, ANLN, LDHB, NOP56, RAB1A, ITGB1, RANGAP1, PC, MAP4

Column: EMMM-15-e17761-s001.xlsx-HaCaT-preyGene
Caption: and in the presence or absence of MG‐132. All hits are listed in Dataset **EV1**  Dataset EV1  Click here for additional data file
Genes (587): SART1, KRT13, SERPINB4, CAPN1, TIMM50, COL17A1, KANSL3, HSP90AA1, HNRNPK, GNB1, GSDMA, MYOF, HDAC1, NFE2L3, DDOST, CTSD, HNRNPA1, MAFF, SERPINB5, MKI67, JUNB, STAT1, H1-2, AKAP1, TIPRL, ARGLU1, KRT5, ERAL1, HAL, RUVBL2, ARF6, HIF1A, ZCCHC17, EXO1, PSMB5, ACACB, TKT, ACACA, TMEM33, CRYBG1, EVPL, LRRC42, NAT10, KRT8, NRIP1, RPL19, ATF6, RPA1, PRR12, OBI1, CNP, SRRM1, MIDEAS, SUMF2, NPM1, PLS3, CKAP4, JUP, RBM34, DDX3X, GGCT, NOL10, SEH1L, NUMA1, PRPF4, ZNF644, SMCHD1, HSPB1, RPS6, UGGT1, HSPA8, TUBB, RANBP2, RUVBL1, MCM2, RPS11, NHP2, SMARCA5, DDX39A, H1-1, ENO1, EMSY, HSPA9, SPEN, MCCC2, HYOU1, RPP30, LUC7L2, KRT2, SETX, RPS9, KRT17, MRPS12, RPL22, RPL4, RP9, AGPS, YEATS2, NR3C1, SLC25A6, SART3, DVL2, RPN1, GNAS, MGA, ATP5F1A, RNH1, TNRC18, H2BC12, KMT2A, CAT, PSMD4, TANC1, HNRNPL, DHX29, BCOR, SLC25A5, MTA2, CRYBG3, RPL8, GANAB, PSMA1, FSCN1, ARF5, HRNR, RNF169, MGST3, PKP3, FKBP15, DSP, NFIC, DTL, SQSTM1, BACH1, SHMT2, JMJD1C, KRT80, FLG, TCF20, ACOT8, HCFC1, TGM1, SLTM, SRSF2, KRT9, ANXA1, GRHL3, PIAS1, GOLGA2, DBT, RPL28, VDAC2, HR, SRP14, GTF3C3, PCCA, SFN, PYGB, RIF1, YTHDF2, RPL27A, ATP2A2, DHCR24, PSMD3, ACTB, RPL36AL, LMAN1, COXFA4, ANXA2, COPB1, EEF2, HCFC2, DSC2, RPN2, KPRP, PKP1, ASXL2, PSMC5, ANO1, TRIM29, RBM27, SLC16A3, ADAR, MSL1, TUFM, PRSS1, DCD, ANO5, HACD2, ALDOA, PPAN, HNRNPC, HNRNPH1, HP1BP3, SLC16A1, GSTP1, TCP1, EIF2S1, ZNF217, GPNMB, CALML3, POLR2A, NCLN, CALM1, BRD8, ERLIN1, COL1A1, RAB5C, FDPS, ADIRF, TACSTD2, OGDH, GTF3C1, CDK12, PPIG, RPS27, RPL7A, IWS1, INTS12, DDX21, POLD3, KRT16, FABP5, TUBA1B, THOC2, SAFB, HNRNPM, MYH9, EPRS1, S100A8, USP42, YWHAZ, PCBP1, FASN, NFRKB, KIF20B, L3MBTL3, OGT, CDSN, VDAC3, H1-3, MAFG, LRIF1, BBX, IK, TAF6, MYL6, YTHDC1, ELOVL1, RBMX, HADHA, FANCI, FAU, GTF3C5, SIN3A, ERCC3, EEF1A1, MAFK, SRRM2, AHR, DVL3, ORC1, VPS26A, KRT6A, PLEC, RPL3, ESYT1, HNRNPD, ZNF318, CBLN3, COL1A2, PCCB, RAB13, SMARCA4, TOX4, NUP160, IDH3A, TBL2, CBX3, ACTN4, WASHC5, BLMH, H1-10, HM13, CALML5, RESF1, KRT14, CFL1, PRPF40A, LAD1, PKM, CCZ1B, KRT78, RPL36A, CDC20, KRT15, KPLCE, AHNAK, ATAD3A, ZBTB11, DDX24, RPL23, ZNF79, TOMM40, ARF3, MGST2, APH1A, DNAJC10, CHD8, KNL1, CALR, ARID1A, CNIH4, TXN, ZNF687, RRS1, RPL10, SRSF7, S100A9, SQOR, RPS28, EIF4A1, PC, RPL5, H1-4, TUBA4A, LMNA, IFI16, HNRNPA0, PCBP2, IDE, RPL17, SUCLG1, CASP14, S100A11, DSC1, EPB41L1, EIF5A, TOR1AIP1, ELAC2, PRCC, SERPINB12, RAN, HSPA1A, PPIB, SPTLC1, C1orf35, RPL37, TECR, BPTF, SRSF4, LAMB3, DVL1, RPL11, ING3, CEBPB, KDSR, TASOR2, COBLL1, RBM39, ZC3H11A, MISP, RPS12, RPL23A, ZC3H14, NOP2, TAF9, KDM2A, TTF1, H1-0, MT-CO2, PRDX1, KRT79, EPC2, TMEM63A, COTL1, ATP1A1, CKAP2, EPC1, PRR14L, RNPEP, PSMB6, LRPPRC, KRT6B, SLC25A3, DSG1, AHCTF1, PEBP1, CLSPN, RPL24, EPCAM, SREBF1, HNRNPU, CPT1A, QSER1, P4HB, SLC1A5, DCHS1, TPI1, ERAP1, PNN, SRSF1, RAP2A, PDIA3, EP400, RPL35A, KRT4, TUBB4B, SLC2A1, ZWINT, H1-5, TP53, AHSA1, HMGA1, HLCS, CCNT1, CD2BP2, SRSF3, SERPINB3, ITPRID2, SUMO3, LDHA, GAPDH, ADNP, ARL6IP4, SEC61A1, FBL, PER1, SUGT1, SNW1, STT3A, DNAJB1, TPX2, NSD1, NCOR1, FLII, RPL13, SUCLA2, DDX46, ITGB4, AHNAK2, TJP2, ETFA, FLG2, PDIA4, MCM10, INTS1, RBBP8, TRAP1, RPS4X, SLC7A5, DSC3, POLR1F, PPARGC1B, PHLDA1, RPS3A, PIGK, SUZ12, IVL, ASPH, ARL1, KRT23, PDIA6, MIA3, RACK1, SON, RPL6, DIDO1, KRT1, ABCF1, TGM3, RPS20, ACTC1, GLUL, FDXR, HDAC2, RSL1D1, SENP3, NONO, HLA-E, CASZ1, PHF6, KRT7, ARG1, RPS16, SPCS2, CEPT1, RPS8, ELF1, SERBP1, ACOT7, CALU, TSFM, PPL, DNAJC11, SLC3A2, PSMA6, G3BP1, LRPAP1, KAT5, MRPS11, FLNA, HACD3, HNRNPA3, SLC25A10, DHX9, CTTN, EHMT1, TMTC3, SETD1A, CAPZA2, ARF4, HNRNPA2B1, TARDBP, ADRM1, SREK1IP1, EBNA1BP2, ZNF326, KNOP1, KIF18B, RPL18A, KRT77, LOC102724594, RBBP6, HSPA5, ATF6B, RPS3, RBM15, LIN54, S100A16, PKP2, ZNF148, IGF2R, ACADVL, MCM7, LBR, STT3B, ZC3HAV1, RRBP1, MCCC1, RPS15A, HSP90B1, CANX, DDX17, FERMT1, ACOT9, LAMC2, TP63, ERCC5, RPS23, NKRF, HSD17B10, RAB1A, TCOF1, RPL29, CAD, MED1, TRIR, RPS27A, SLC25A11, NUP214, RAB21, PLP2, KIF11, BICD2, PRDX2, UQCRC2, BRCA1, RPL15, LUC7L3, HSP90AB1, ZC3H18, PRKCSH, CDCA2, MFSD11, LAMA3, KRT3, SERPINH1, EIF4A3, SSR4, ANLN, AURKB, POF1B, RPS14, ELAVL1, EXOSC10, KRT10
